Paper: PMC12455977 (part 4 of 7)
Gene lists read by software from the paper's tables and supplementary files (Rummagene). Names were converted to human gene symbols, whatever the organism studied; row order is not kept.

Column: jvi.00829-25-s0002.xlsx-Supplementary_Table_2D-Unnamed_9
Genes (2496): AAMP AARS1 ABCB6 ABCC1 ABCC4 ABCC5 ABCE1 ABCF1 ABCG2 ABHD12 ABHD13 ABHD14B ABHD17B ABI1 ABLIM1 ABRACL ABRAXAS2 ACAA1 ACAT1 ACAT2 ACBD3 ACER1 ACLY ACO1 ACOT1 ACOT7 ACP1 ACP2 ACP3 ACTA2 ACTB ACTBL2 ACTG1 ACTN1 ACTN4 ACTR10 ACTR1A ACTR1B ACTR2 ACTR3 ACY1 ACYP1 ADAM10 ADAM15 ADAM17 ADAM9 ADCY10 ADGRE5 ADGRG1 ADH5 ADI1 ADISSP ADK ADPGK ADPRS ADRM1 ADSL ADSS2 AFAP1L2 AFDN AFF1 AFTPH AGFG1 AGL AGO1 AGO2 AGPS AGRN AGTRAP AHCY AHCYL2 AHNAK AHNAK2 AHSA1 AIDA AIMP1 AIMP2 AIP AK1 AKAP12 AKR1A1 AKR1B1 AKR1B10 AKR1C2 AKR1C3 AKR7A2 AKTIP ALAD ALB ALCAM ALDH16A1 ALDH1A1 ALDH1A3 ALDH3A2 ALDH7A1 ALDH9A1 ALDOA ALDOC ALKBH3 ALPG ALPP ALYREF AMDHD2 AMPD2 ANKFY1 ANKH ANKRD13A ANO1 ANO6 ANP32A ANP32B ANPEP ANTXR2 ANXA1 ANXA11 ANXA13 ANXA2 ANXA3 ANXA4 ANXA5 ANXA6 ANXA7 ANXA8 ANXA8L1 AP1AR AP1B1 AP1G1 AP1G2 AP1M1 AP1M2 AP1S1 AP1S2 AP1S3 AP2A1 AP2A2 AP2B1 AP2M1 AP2S1 AP3B1 AP3D1 AP3M1 AP3M2 AP3S1 AP4E1 AP4M1 AP4S1 APEH APEX1 APH1A API5 APIP APMAP APOA1 APRT ARCN1 ARF1 ARF4 ARF5 ARF6 ARFGAP1 ARFGEF1 ARFGEF2 ARFIP1 ARFIP2 ARFRP1 ARG1 ARHGAP1 ARHGAP18 ARHGAP42 ARHGDIA ARHGDIB ARHGEF37 ARIH1 ARL1 ARL2BP ARL3 ARL6IP5 ARL8A ARL8B ARMH3 ARPC1A ARPC1B ARPC2 ARPC3 ARPC4 ARPC5 ARPC5L ARPP19 ARRDC1 ASAH1 ASCC1 ASCC2 ASF1A ASL ASPH ASS1 ATG3 ATG5 ATG9A ATIC ATP11B ATP11C ATP13A3 ATP1A1 ATP1B1 ATP1B3 ATP2B1 ATP2B4 ATP2C1 ATP5F1A ATP5F1B ATP6AP1 ATP6V0A1 ATP6V0A2 ATP6V0C ATP6V0D1 ATP6V1A ATP6V1B1 ATP6V1B2 ATP6V1C1 ATP6V1D ATP6V1E1 ATP6V1G1 ATP6V1H ATP8B1 ATP9A ATP9B ATXN10 ATXN2L B3GNT2 B4GALT1 B4GALT4 BABAM2 BAG2 BAG3 BAG4 BAG5 BAG6 BAIAP2 BAIAP2L1 BASP1 BAX BCAM BCAP31 BCAR1 BCL10 BCL2L1 BCL2L13 BET1 BET1L BICD2 BID BIN3 BKGD BLMH BLOC1S2 BLVRA BLVRB BNIP2 BOLA2B BPNT1 BPNT2 BRCC3 BRI3BP BROX BSDC1 BSG BTF3 BTF3L4 BUB3 BZW2 C10orf71 C11orf68 C17orf75 C1GALT1 C1GALT1C1 C1QBP C1orf116 C2CD5 C2orf69 C5orf15 C9orf78 CA2 CAB39 CACFD1 CACYBP CALB1 CALD1 CALM1 CALR CALU CAMSAP2 CAMSAP3 CAND1 CANT1 CANX CAP1 CAP2 CAPG CAPN1 CAPN2 CAPNS1 CAPNS2 CAPRIN1 CAPZA1 CAPZA2 CAPZB CARD10 CARM1 CARMIL1 CARNMT1 CARS1 CASC3 CASK CASP14 CASP3 CASP6 CAST CAT CAV1 CAV2 CAVIN1 CAVIN3 CBFB CBL CBR1 CBR3 CBX3 CBX6 CC2D1A CC2D1B CCDC124 CCDC126 CCDC186 CCDC22 CCDC25 CCDC33 CCDC43 CCDC50 CCDC6 CCDC9 CCDC93 CCDC9B CCNB1 CCNB2 CCNL1 CCT2 CCT3 CCT4 CCT5 CCT6A CCT7 CCT8 CCZ1B CD109 CD151 CD1D CD276 CD2AP CD44 CD46 CD47 CD55 CD58 CD59 CD63 CD70 CD81 CD82 CD9 CDC16 CDC27 CDC37 CDC42 CDC50A CDC50B CDCP1 CDH1 CDH13 CDH2 CDH3 CDIPT CDK1 CDK2 CDK6 CDSN CDV3 CEMIP2 CERT1 CES2 CETN2 CFAP20 CFAP70 CFDP1 CFL1 CFL2 CHMP1A CHMP1B CHMP2A CHMP2B CHMP3 CHMP4A CHMP4B CHMP4C CHMP5 CHMP6 CHORDC1 CHP1 CHST14 CIAO2A CIRBP CKAP4 CKAP5 CKB CKMT1B CKS1B CLCA2 CLCN3 CLDN1 CLDN12 CLDN4 CLDN8 CLDND1 CLEC16A CLEC2B CLIC1 CLIC4 CLINT1 CLIP1 CLN3 CLNS1A CLTA CLTB CLTC CMPK1 CMTM3 CMTM4 CMTM6 CMTM8 CNDP2 CNIH4 CNN2 CNN3 CNNM4 CNOT1 CNOT10 CNOT12 CNOT3 CNOT7 CNOT9 CNP CNPY2 CNTN1 COASY COG1 COG3 COG5 COG8 COL17A1 COL7A1 COLGALT1 COMMD10 COMMD2 COMMD3 COMMD4 COMMD5 COMMD7 COMMD9 COMT COPA COPB1 COPB2 COPE COPG1 COPG2 COPS2 COPS3 COPS4 COPS5 COPS6 COPS7A COPS7B COPS8 COPZ1 CORO1B CORO1C COTL1 CPD CPNE1 CPNE2 CPNE3 CPPED1 CPSF6 CPSF7 CRABP2 CRB3 CRIP1 CRIP2 CRK CRKL CROT CRTAP CRYBG1 CRYZ CRYZL1 CS CSE1L CSK CSNK1A1 CSNK1D CSNK2A1 CSNK2A2 CSNK2B CSPG4 CSRP1 CSRP2 CSTB CSTF3 CTBP2 CTNNA1 CTNNB1 CTNNBL1 CTNND1 CTPS1 CTSA CTSB CTSC CTSD CTTN CUL1 CUL2 CUL3 CUL4B CUL5 CUTA CUX1 CUX2 CWC27 CWF19L1 CXADR CYB561 CYB561D1 CYB561D2 CYB5B CYB5R3 CYBRD1 CYCS CYFIP1 CYRIB CYSTM1 CYTH3 CZIB DAD1 DAG1 DAGLA DAGLB DARS1 DAZAP1 DBI DBNL DBR1 DCAF7 DCD DCPS DCTD DCTN1 DCTN2 DCTN3 DCTN4 DCTN5 DCTPP1 DCUN1D1 DCXR DDAH1 DDB1 DDOST DDT DDX1 DDX17 DDX39B DDX3X DDX42 DDX5 DDX6 DENR DERA DERL1 DHRS7 DHX15 DHX29 DHX36 DHX9 DIAPH1 DIP2B DLG1 DNAJA1 DNAJA2 DNAJB1 DNAJB11 DNAJB2 DNAJB4 DNAJC13 DNAJC17 DNAJC3 DNAJC5 DNAJC7 DNAJC8 DNAJC9 DNASE1L1 DNM1L DNM2 DNPEP DNPH1 DOP1A DOP1B DPCD DPM1 DPP3 DPP4 DPP7 DPP9 DPYSL2 DR1 DRAP1 DRG1 DSC1 DSC3 DSG1 DSG2 DSG3 DSP DSTN DTD1 DUSP14 DUT DYM DYNC1H1 DYNC1I2 DYNC1LI1 DYNC1LI2 DYNLL1 DYNLRB2 DYNLT1 DYNLT3 DYSF EBP ECE1 ECPAS EDF1 EDIL3 EEA1 EEF1A1 EEF1A2 EEF1B2 EEF1D EEF1E1 EEF1G EEF2 EFCAB14 EFHD2 EFR3A EFTUD2 EGFR EGLN1 EHBP1L1 EHD1 EHD2 EHD3 EHD4 EIF1 EIF1AD EIF1AX EIF2A EIF2B1 EIF2B2 EIF2S1 EIF2S2 EIF2S3 EIF3A EIF3B EIF3C EIF3D EIF3E EIF3F EIF3G EIF3H EIF3I EIF3J EIF3K EIF3L EIF3M EIF4A1 EIF4A2 EIF4A3 EIF4B EIF4E EIF4E2 EIF4G1 EIF4G2 EIF4H EIF5 EIF5A EIF5B EIF6 EIPR1 ELAVL1 ELOB ELOC ELP6 EMB EMC1 EMC2 EMC7 EMD EMG1 EML2 EMP3 ENAH ENDOD1 ENO1 ENO2 ENO3 ENOPH1 ENPP4 ENSA ENTPD3 EPB41L1 EPB41L2 EPCAM EPHA1 EPHA2 EPHB3 EPHX1 EPHX2 EPN1 EPN2 EPPK1 EPRS1 EPS15 EPS15L1 EPS8 EPS8L2 ERAP1 ERGIC1 ERGIC2 ERGIC3 ERMP1 ERO1A ERP29 ERP44 ESD ESYT1 ETF1 EVA1A EVPL EWSR1 EXOC2 EXOC3 EXOC4 EXOC5 EXOC6B EXOC7 EXOC8 EXOSC2 EXOSC4 EXOSC7 EZR F11R F3 FABP3 FABP5 FAF1 FAH FAHD1 FAM107B FAM114A1 FAM114A2 FAM120A FAM174A FAM177A1 FAM234A FAM234B FAM3C FAM91A1 FAP FAR1 FARSA FARSB FAS FASN FAU FBP1 FBP2 FBXL20 FBXO3 FBXO7 FCGRT FCHO2 FDPS FERMT2 FEZ2 FH FHIP1A FHIP2A FIBP FIS1 FKBP10 FKBP15 FKBP1A FKBP2 FKBP3 FKBP4 FKBP9 FLG2 FLII FLNA FLNB FLNC FLOT1 FLOT2 FLVCR1 FMR1 FNBP1L FNTA FNTB FOCAD FRRS1 FRYL FSCN1 FTH1 FTO FUBP1 FUBP3 FUCA1 FUS FXYD3 FZD1 FZD2 G3BP1 G3BP2 G6PD GABARAP GABARAPL1 GABARAPL2 GAK GALE GALM GALNT1 GALNT2 GALNT3 GALNT5 GALNT7 GAN GANAB GAPDH GARS1 GART GATD1 GBA1 GBE1 GBF1 GBP1 GBP6 GCLC GCLM GDA GDE1 GDI1 GDI2 GET3 GET4 GFPT1 GFUS GGA3 GGCT GGPS1 GGT1 GIGYF2 GINS4 GIPC1 GLB1 GLB1L2 GLG1 GLMN GLO1 GLOD4 GLRX3 GLT8D1 GLTP GLUD1 GLUL GMFB GMPPA GMPPB GMPR2 GMPS GNA11 GNA13 GNAI1 GNAI2 GNAI3 GNAQ GNAS GNB1 GNB1L GNB2 GNG12 GNPDA1 GNPNAT1 GNS GOLGA1 GOLGA4 GOLGA5 GOLGA7 GOLGB1 GOLIM4 GOLM1 GOLM2 GOLPH3 GOLPH3L GOLT1B GORAB GORASP2 GOSR1 GOT1 GOT2 GPC1 GPHN GPI GPN1 GPNMB GPR107 GPR108 GPRC5A GPRC5C GPS1 GPX4 GRB2 GRHPR GRIPAP1 GSDMA GSDME GSK3A GSK3B GSN GSPT1 GSPT2 GSR GSS GSTO1 GSTP1 GSTT1 GSTZ1 GTF2F1 GUSB GYG1 H2AC8 H2BC12 H4C16 H6PD HACD3 HAGH HARS1 HAT1 HBD HCAR3 HCFC1 HCFC2 HDDC2 HDGF HDGFL2 HDHD2 HEATR5A HEATR5B HEBP2 HEXA HEXB HFE HGS HIBCH HIF1AN HIKESHI HINT1 HIP1R HLA-A HLA-B HLA-C HLA-F HM13 HMBS HMGB1 HMGCS1 HMOX2 HNRNPA0 HNRNPA1 HNRNPA2B1 HNRNPA3 HNRNPAB HNRNPC HNRNPD HNRNPDL HNRNPF HNRNPH1 HNRNPK HNRNPM HNRNPR HNRNPU HOMER2 HOOK1 HOOK3 HPCAL1 HPRT1 HRAS HRNR HS1BP3 HS2ST1 HSD17B12 HSD17B4 HSP90AA1 HSP90AB1 HSP90B1 HSPA1A HSPA2 HSPA4 HSPA4L HSPA5 HSPA8 HSPA9 HSPB1 HSPBP1 HSPH1 HTATIP2 HTT HUWE1 HYOU1 HYPK IAH1 IARS1 ICAM1 IDE IDH1 IDI1 IER3IP1 IFI35 IFITM1 IFITM3 IFT25 IGBP1 IGF2R IGSF3 IGSF8 IK IL18 IL1RN ILF2 ILF3 ILKAP IMPA1 IMPDH2 INF2 INPP1 INPP4B INPPL1 IPO4 IPO5 IPO7 IPO9 IQGAP1 IRF6 ISG15 ISOC1 IST1 ISYNA1 ITFG1 ITGA1 ITGA11 ITGA2 ITGA3 ITGA4 ITGA5 ITGA6 ITGAV ITGB1 ITGB4 ITGB5 ITGB6 ITGB8 ITPA ITSN1 ITSN2 IVL JAGN1 JMJD7 JPT1 JPT2 JTB JUP KARS1 KATNAL2 KCNAB2 KCNK1 KCTD12 KCTD21 KDELR1 KDELR2 KDELR3 KHDRBS1 KHDRBS2 KHSRP KIAA0319L KIAA0930 KIAA1217 KIAA2013 KIF2A KIF5B KIRREL1 KLC1 KLC2 KLC3 KLC4 KNTC1 KPLCE KPNA2 KPNA3 KPNA4 KPNB1 KPRP KRT1 KRT10 KRT13 KRT14 KRT16 KRT17 KRT19 KRT2 KRT27 KRT33A KRT34 KRT35 KRT5 KRT6A KRT7 KRT71 KRT77 KRT78 KRT8 KRT80 KRT86 KRT9 KTN1 KYAT3 LACTB2 LAD1 LAMA5 LAMB2 LAMC1 LAMP1 LAMP2 LAMTOR1 LAMTOR3 LAMTOR4 LANCL1 LANCL2 LAP3 LARP1 LASP1 LDHA LDHB LDLR LENG1 LEPROT LEPROTL1 LGALS1 LGALS3 LGALS3BP LGALS8 LHPP LIMA1 LIN7C LIPA LMAN1 LMAN2 LMAN2L LMBRD1 LMBRD2 LMNA LMNB2 LMO7 LNPEP LPAR1 LPAR2 LRATD2 LRBA LRP1 LRPAP1 LRRC47 LRRC57 LRRC59 LRRC8A LRRC8C LRRC8E LRRFIP1 LRRFIP2 LRSAM1 LSM12 LSM14B LSM2 LSM7 LSM8 LSR LSS LTA4H LUZP1 LXN LYPD3 LYPLA1 LYPLAL1 LZIC LZTFL1 M6PR MACF1 MAD2L1 MAGOHB MAL2 MAN2A1 MANF MAP1LC3B2 MAPK1 MAPK15 MAPK3 MAPRE1 MARCKS MARCKSL1 MARK2 MARVELD1 MARVELD2 MARVELD3 MAT2A MAT2B MATR3 MB21D2 MBLAC2 MBOAT7 MBP MCOLN1 MCTS1 MDH1 MDH2 ME1 MEAK7 MELTF MEMO1 MESD METAP2 METTL25B METTL5 MFGE8 MFSD1 MFSD6 MFSD8 MGAT1 MGAT2 MGST2 MGST3 MIEN1 MIF MINK1 MINPP1 MIOS MITD1 MKLN1 MLEC MME MMP14 MOB1A MOB1B MOGS MON1B MON2 MPDU1 MPZL1 MPZL2 MRI1 MSN MTAP MTDH MTHFD1 MTM1 MTMR12 MTMR6 MTMR9 MTOR MTREX MVD MVP MYADM MYCBP MYDGF MYG1 MYH10 MYH14 MYH9 MYL12B MYL6 MYL9 MYLK MYO1B MYO1C MYO1D MYO1E MYO6 MYOF NAA10 NAA25 NAA50 NACA NADSYN1 NAE1 NAGK NAGPA NAMPT NANS NAP1L1 NAP1L4 NAPA NAPG NAPRT NARS1 NASP NAXE NCEH1 NCK1 NCK2 NCKAP1 NCLN NCS1 NCSTN NDE1 NDFIP1 NDRG1 NDRG2 NDRG3 NDRG4 NDUFAF4 NECAP1 NECAP2 NECTIN1 NECTIN2 NECTIN4 NEDD1 NEDD4 NEDD4L NEDD8 NELFB NF2 NFATC2IP NHERF1 NHSL1 NIBAN1 NIBAN2 NIF3L1 NIPAL1 NIPAL4 NIT1 NIT2 NLN NME1 NME2 NME7 NMI NMT1 NOL3 NOMO3 NONO NOP16 NPC1 NPC2 NPEPPS NPLOC4 NPM1 NPTN NQO1 NQO2 NR2C2AP NRAS NRBP1 NRDC NRP2 NSDHL NSFL1C NT5C NT5C2 NT5DC1 NT5E NTMT1 NUCB1 NUCB2 NUCKS1 NUCLEOLIN NUDC NUDCD3 NUDT13 NUDT15 NUDT16 NUDT21 NUDT5 NUP214 OAS1 OCLN OGA OGFOD1 OGFR OLA1 OSBP OSBPL11 OSBPL1A OSBPL9 OSGEP OSTC OSTF1 OSTM1 OTUB1 OXSR1 P3H1 P4HA1 P4HB PA2G4 PAAF1 PABPC1 PABPC4 PABPC4L PABPN1 PACC1 PACS1 PACSIN2 PACSIN3 PAFAH1B1 PAFAH1B2 PAFAH1B3 PAICS PAIP1 PAK2 PALS1 PANX1 PARD3 PARK7 PARP4 PARVA PATL1 PAWR PBDC1 PCBD1 PCBP1 PCBP2 PCDH1 PCDHB8 PCK1 PCMT1 PCNA PCNP PCSK5 PCYOX1 PCYT1A PCYT2 PDAP1 PDCD10 PDCD5 PDCD6 PDCD6IP PDCL3 PDE6D PDGFRB PDIA3 PDIA4 PDIA6 PDLIM1 PDLIM2 PDLIM4 PDLIM5 PDLIM7 PDXK PEA15 PEBP1 PEF1 PEPD PERP PEX11B PFAS PFDN2 PFDN4 PFKL PFKM PFKP PFN1 PGAM1 PGD PGK1 PGLS PGM1 PGM2 PGM2L1 PGM3 PGP PGRMC1 PGRMC2 PHAX PHGDH PHLDB1 PHLDB2 PI4K2A PI4K2B PI4KA PI4KB PICALM PIEZO1 PIGG PIK3C3 PIN1 PIN4 PIP PIP4P1 PIR PITHD1 PITPNA PITPNB PKM PKP3 PLAA PLAUR PLCB3 PLCD1 PLCG1 PLD3 PLEC PLIN3 PLOD1 PLOD3 PLP2 PLPBP PLPP1 PLPP2 PLS1 PLS3 PLSCR1 PLSCR3 PLSCR4 PLXNA1 PLXNA2 PLXNB2 PLXND1 PMM2 PNP PNPO PODXL POLD1 POLR2G PON2 POTEF POTEI PPA1 PPAT PPCS PPIA PPIB PPIC PPIH PPIL1 PPIL2 PPIL3 PPL PPM1A PPM1B PPM1F PPM1H PPME1 PPP1CA PPP1CB PPP1CC PPP1R12A PPP1R13L PPP1R14B PPP1R21 PPP1R7 PPP2CA PPP2CB PPP2R1A PPP2R2A PPP2R5A PPP2R5C PPP2R5D PPP2R5E PPP3CA PPP3CB PPP5C PPP6C PPP6R3 PPT1 PPWD1 PQBP1 PRCP PRDX1 PRDX2 PRDX4 PRDX5 PRDX6 PREP PRKAA1 PRKACA PRKAG1 PRKAR1A PRKAR2A PRKCA PRKCSH PRMT1 PRMT5 PRNP PROCR PROM2 PRPF19 PRPS2 PRPSAP2 PRR15 PRRC1 PRRC2B PRRC2C PRSS1 PRSS3 PRSS8 PRXL2A PSAP PSAT1 PSEN1 PSMA1 PSMA2 PSMA3 PSMA4 PSMA5 PSMA6 PSMA7 PSMB1 PSMB10 PSMB2 PSMB3 PSMB4 PSMB5 PSMB6 PSMB7 PSMB8 PSMB9 PSMC1 PSMC3 PSMC5 PSMC6 PSMD1 PSMD11 PSMD12 PSMD13 PSMD14 PSMD2 PSMD3 PSMD4 PSMD5 PSMD6 PSMD7 PSMD8 PSMD9 PSME1 PSME2 PSME3 PSMF1 PSMG1 PSMG2 PSPC1 PSPH PSTPIP2 PTBP1 PTBP2 PTER PTGFRN PTGR1 PTK2 PTK7 PTMA PTMS PTP4A1 PTP4A2 PTPA PTPN11 PTPN23 PTPN6 PTRH2 PTTG1IP PURA PURB PVR PWP1 PXMP2 PYCARD PYGB PYGL PYM1 QARS1 QDPR QNG1 QSOX2 QTRT1 QTRT2 RAB10 RAB11A RAB11B RAB11FIP4 RAB12 RAB14 RAB18 RAB1A RAB1B RAB21 RAB22A RAB25 RAB27B RAB2A RAB2B RAB31 RAB32 RAB34 RAB35 RAB3D RAB3GAP1 RAB4A RAB4B RAB5A RAB5B RAB5C RAB6A RAB6B RAB6D RAB7A RAB8A RAB8B RAB9A RABAC1 RABEP1 RABEP2 RABGAP1 RABGEF1 RABGGTA RABL6 RAC1 RAC2 RACK1 RAD23A RAD23B RAE1 RAI1 RALA RALB RAN RANBP1 RANBP17 RANBP3 RANGAP1 RAP1A RAP1B RAP1GDS1 RAP2B RAP2C RARS1 RASA1 RASA3 RBBP4 RBKS RBM14 RBM22 RBM3 RBM33 RBM8A RBMX RBSN RBX1 RCC2 RCN1 RCN2 RDX REEP3 REEP5 RELCH RER1 RETREG3 REXO2 RHEB RHOA RHOB RHOC RHOG RHOT2 RILPL1 RNF11 RNF13 RNH1 RNPEP RO60 ROCK2 RP2 RPA3 RPAP3 RPIA RPL10A RPL11 RPL12 RPL13A RPL15 RPL18 RPL18A RPL22 RPL26 RPL27 RPL29 RPL30 RPL31 RPL36 RPL38 RPL39 RPL4 RPL5 RPL6 RPL7 RPLP0 RPLP1 RPLP2 RPN1 RPN2 RPRD1B RPS10 RPS12 RPS13 RPS14 RPS15A RPS16 RPS17 RPS18 RPS19 RPS19BP1 RPS2 RPS20 RPS21 RPS25 RPS27 RPS28 RPS3 RPS3A RPS4X RPS5 RPS6 RPS7 RPS8 RPS9 RPSA RRAGB RRAGC RRAS RRAS2 RS1 RSU1 RTCB RTN3 RTN4 RTRAF RUVBL1 RUVBL2 RWDD1 S100A10 S100A11 S100A13 S100A14 S100A16 S100A2 S100A4 S100A6 S1PR5 SAAL1 SAP30BP SAR1A SAR1B SARNP SARS1 SBDS SCAI SCAMP1 SCAMP2 SCAMP3 SCAMP4 SCARB1 SCARB2 SCFD1 SCRN1 SCRN2 SCYL1 SCYL2 SDC1 SDC4 SDCBP SDCBP2 SEC11A SEC13 SEC14L2 SEC22B SEC23A SEC23B SEC23IP SEC24A SEC24B SEC24C SEC24D SEC31A SEC61B SEC63 SEH1L SELENOI SEPHS1 SEPHS2 SEPTIN10 SEPTIN11 SEPTIN2 SEPTIN7 SEPTIN8 SEPTIN9 SERBP1 SERINC1 SERINC5 SERPINB1 SERPINB12 SERPINB13 SERPINB2 SERPINB5 SERPINB6 SERPINB7 SERPINB8 SERPINH1 SET SETD3 SETD7 SF1 SF3B3 SFN SFPQ SFT2D2 SFT2D3 SGMS1 SGTA SH3BGRL SH3BGRL3 SH3BP5L SH3GL1 SH3GLB1 SH3GLB2 SH3PXD2B SH3YL1 SHB SHC1 SHMT1 SHMT2 SHOC2 SHTN1 SIGMAR1 SKIC8 SKP1 SLC11A2 SLC12A2 SLC12A4 SLC15A4 SLC16A1 SLC16A3 SLC16A7 SLC17A5 SLC1A3 SLC1A4 SLC1A5 SLC20A1 SLC20A2 SLC22A15 SLC25A3 SLC25A6 SLC26A2 SLC29A1 SLC29A3 SLC2A1 SLC2A4 SLC2A6 SLC30A1 SLC30A7 SLC33A1 SLC35A1 SLC35A2 SLC35B1 SLC35B2 SLC35C1 SLC35E1 SLC35E2B SLC35F2 SLC35F6 SLC35H1 SLC36A1 SLC36A4 SLC37A3 SLC38A1 SLC38A10 SLC38A2 SLC38A7 SLC39A1 SLC39A14 SLC39A3 SLC3A2 SLC41A1 SLC43A3 SLC44A1 SLC44A2 SLC46A1 SLC49A4 SLC50A1 SLC5A3 SLC5A6 SLC6A11 SLC6A6 SLC6A9 SLC7A1 SLC7A5 SLC7A6 SLC7A8 SLC8A1 SLC9A1 SLC9A6 SLC9A7 SLC9A8 SLCO3A1 SLIT1 SLK SMAD4 SMAP1 SMG8 SMG9 SMPDL3B SMS SMU1 SMURF1 SNAP23 SNAP29 SNCG SND1 SNF8 SNRNP70 SNRPA SNRPA1 SNRPB SNRPD1 SNRPD2 SNRPD3 SNRPE SNTB2 SNW1 SNX1 SNX12 SNX2 SNX27 SNX3 SNX4 SNX5 SNX6 SNX8 SNX9 SOD1 SORBS3 SORCS2 SORD SORL1 SPAG7 SPAG9 SPAST SPATA7 SPCS2 SPCS3 SPECC1 SPICE1 SPINT1 SPINT2 SPNS1 SPPL2A SPR SPRYD7 SPTAN1 SPTBN1 SPTLC1 SQSTM1 SRA1 SRC SRI SRM SRP14 SRP19 SRP9 SRPK2 SRSF1 SSB SSR1 SSR3 SSR4 ST13 ST14 ST3GAL4 ST6GALNAC2 STAB2 STAM STAM2 STAMBP STARD3 STARD3NL STAT1 STAU1 STEAP3 STEAP4 STIM1 STIMATE STIP1 STK10 STK24 STMN1 STOM STRAP STRN STT3A STUB1 STX10 STX12 STX16 STX3 STX4 STX5 STX6 STX7 STX8 STXBP1 STXBP2 STXBP3 STXBP5 SUB1 SUGT1 SUMF2 SUMO3 SURF4 SVIL SWAP70 SYAP1 SYNCRIP SYNGR1 SYNGR2 SYNGR3 SYNRG SYPL1 SYS1 SYT1 SYT5 SYTL1 SYTL3 TAB1 TACC2 TACSTD2 TAF15 TAGLN2 TALDO1 TARBP1 TARS1 TATDN1 TBC1D13 TBC1D20 TBC1D22A TBCA TCEA1 TCHH TCIRG1 TCP1 TDRD3 TECTA TES TFG TFRC TGFBI TGFBRAP1 TGM1 TGM2 TGOLN2 THBD THG1L THOP1 THUMPD1 TIA1 TIAL1 TIGAR TINAGL1 TIPRL TJP1 TJP2 TKFC TKT TLN1 TM9SF1 TM9SF2 TM9SF3 TM9SF4 TMBIM1 TMCO1 TMED1 TMED10 TMED2 TMED4 TMED5 TMED7 TMED9 TMEM106B TMEM109 TMEM123 TMEM127 TMEM134 TMEM138 TMEM165 TMEM167A TMEM168 TMEM179B TMEM181 TMEM184B TMEM192 TMEM205 TMEM219 TMEM230 TMEM243 TMEM259 TMEM267 TMEM33 TMEM43 TMEM45B TMEM50A TMEM50B TMEM51 TMEM54 TMEM63A TMEM63B TMEM87A TMEM87B TMEM9 TMEM97 TMEM9B TMOD2 TMOD3 TMPO TMPRSS11E TMSB10 TMSB4X TMTC3 TMX1 TMX2 TMX3 TNFSF13B TNFSF9 TNPO1 TOLLIP TOM1 TOM1L1 TOM1L2 TP53I3 TPBG TPD52 TPD52L2 TPI1 TPM1 TPM2 TPM3 TPM4 TPMT TPP2 TPR TPRG1L TPT1 TRAP1 TRAPPC1 TRAPPC10 TRAPPC12 TRAPPC2 TRAPPC2L TRAPPC3 TRAPPC4 TRAPPC5 TRAPPC6B TRAPPC8 TRAPPC9 TRIM25 TRIM29 TRIP10 TRMT112 TRMT61A TRNT1 TSG101 TSN TSNAX TSPAN1 TSPAN13 TSPAN14 TSPAN15 TSPAN6 TSPAN9 TTC1 TTC39C TTLL12 TTYH3 TUBA1B TUBB TUBB3 TUBB4B TUBE1 TUBG1 TUBGCP2 TUBGCP3 TUBGCP4 TUBGCP6 TVP23C TWF1 TWF2 TXLNA TXLNG TXN TXNDC17 TXNDC5 TXNL1 TXNRD1 TYMP U2AF1 U2AF2 UAP1 UAP1L1 UBA1 UBA3 UBAP2L UBB UBE2D3 UBE2G1 UBE2H UBE2I UBE2K UBE2L3 UBE2M UBE2N UBE2O UBE2R2 UBE2V1 UBE2Z UBFD1 UBL4A UBLCP1 UBQLN1 UBR4 UBXN1 UCHL3 UCHL5 UEVLD UFC1 UFD1 UFM1 UGDH UGGT1 UGP2 ULBP2 ULBP3 UMPS UPF1 UPF2 UPF3B URM1 UROD USH2A USO1 USP12 USP14 USP15 USP32 USP47 USP5 USP7 USP8 USP9X USP9Y UTRN UXT VAC14 VAMP2 VAMP3 VAMP4 VAMP7 VAMP8 VANGL1 VARS1 VASP VAT1 VBP1 VCL VCP VDAC1 VDAC2 VDAC3 VIM VIPAS39 VKORC1L1 VPS11 VPS13A VPS13C VPS16 VPS18 VPS26A VPS26B VPS26C VPS28 VPS29 VPS33A VPS33B VPS35 VPS35L VPS36 VPS45 VPS4A VPS4B VPS50 VPS51 VPS52 VPS53 VSIG10 VSIR VSNL1 VTA1 VTI1A VTI1B WARS1 WASF2 WASHC2A WASHC2C WASHC3 WASHC4 WASHC5 WASL WBP11 WBP2 WDR1 WDR11 WDR13 WDR20 WDR45B WDR48 WDR77 WIPF2 WLS WWC2 XPNPEP1 XPNPEP3 XPO1 XPO6 XPOT XRCC6 XRN1 YARS1 YBX1 YBX3 YIF1A YIF1B YIPF1 YIPF3 YIPF4 YIPF6 YKT6 YTHDF2 YTHDF3 YWHAB YWHAE YWHAG YWHAH YWHAQ YWHAZ ZC3H15 ZDHHC12 ZDHHC13 ZDHHC17 ZDHHC20 ZDHHC21 ZDHHC3 ZFPL1 ZFYVE16 ZFYVE19 ZMAT2 ZMIZ2 ZMPSTE24 ZNF207 ZWILCH
